Paper: PMC5509646
Gene lists read by software from the paper's tables and supplementary files (Rummagene). Names were converted to human gene symbols, whatever the organism studied; row order is not kept.

Column: 41598_2017_5702_MOESM7_ESM.xls-action-SOURCE_SYMBOL_NAME
Caption: the basis of STRING database, interaction with score >0.6 were chosen for analysis (Table **S6**)  Table S6
Genes (76): ACSL1, ADAMTS5, AGT, ARHGAP10, ARHGEF2, C1QA, C1QB, C1QC, C3, CCL16, CCN2, CD36, CD55, CD74, CFB, COL4A5, COL4A6, CYBA, DCN, DES, DLL4, DPYSL3, EIF2S3, EIF3E, EIF4A2, EPAS1, EPHA2, F13A1, FBLN5, FOS, FOSB, GAS6, GLCE, GPC1, HCLS1, HMGCS1, HP, IDI1, IL6, INSIG1, ITGA6, ITGA8, KDR, LEP, LIFR, LMOD1, MAOB, ME1, MFAP2, MFAP5, MME, MMP2, MYH10, MYH11, MYL9, PLAU, PLXNA4, PPP2R1B, PRDX3, PTN, RRM2, S1PR3, SDC1, SERPINE1, SERPING1, SMARCD3, SREBF1, ST3GAL6, TCAP, TGS1, THBS4, TIMP1, TMOD1, TNC, VAMP2, VEGFC

Column: 41598_2017_5702_MOESM7_ESM.xls-action-TARGET_SYMBOL_NAME
Caption: the basis of STRING database, interaction with score >0.6 were chosen for analysis (Table **S6**)  Table S6
Genes (74): ACE, ADAMTSL4, AGT, AGTR1, ANGPT4, C1QB, C1QC, C2, C3, C3AR1, CCN2, CD163, CD36, CD74, COL4A5, COL4A6, CTSS, CYBB, CYP1A1, DLL1, EGR1, EIF2S3, EIF3D, EIF4A2, ELOVL6, F13A1, FBLN5, FGF1, GAS6, GPC1, GPC3, HIF3A, HMGCS1, HSPA8, IL6, ITGA6, ITGA8, JUNB, LEP, LMOD1, LSS, MASP1, MFAP2, MMP15, MMP2, MMRN1, MYH10, MYH11, MYLK, NRP1, OGN, OSMR, PDGFD, PLCB1, PLXNA4, RHOB, RYR2, S1PR3, SDC1, SELP, SERPINE1, SERPING1, SMARCD3, SREBF1, TCAP, TGFB1I1, TGS1, THBS2, THBS4, TMOD1, TPM2, TUBA1B, TXN, VEGFC

Column: 41598_2017_5702_MOESM7_ESM.xls-coexpression-node1
Caption: the basis of STRING database, interaction with score >0.6 were chosen for analysis (Table **S6**)  Table S6
Genes (26): ADA, C1QB, C1QC, CCT6A, CD74, CHORDC1, CSF1R, EGR1, FOSB, H1-10, HCK, HLA-DMB, HMGCS1, HSPA4, IDI1, IFI6, JUNB, LSS, MMP2, NOP53, OGN, PLK2, RPL17, SPOCK2, TOP2A, TPX2

Column: 41598_2017_5702_MOESM7_ESM.xls-coexpression-node2
Caption: the basis of STRING database, interaction with score >0.6 were chosen for analysis (Table **S6**)  Table S6
Genes (22): ANLN, ASPN, C1QA, C1QC, CCT6A, CD68, DCN, FOS, H1-0, HLA-DMB, HLA-DQA1, HMGCS1, HSPH1, IDI1, IFI27, KPNA2, MSMO1, NSA2, RPL17, RRM2, SPARCL1, TPX2

Column: 41598_2017_5702_MOESM7_ESM.xls-experimentally_determined-node1
Caption: the basis of STRING database, interaction with score >0.6 were chosen for analysis (Table **S6**)  Table S6
Genes (29): ACE, ACTC1, C1QB, C1QC, CALCRL, CCT6A, CD276, CFH, CSE1L, CTTNBP2, EIF2S3, EIF3D, FGF1, FOS, GSPT1, ITGA8, JUNB, LSS, MMP15, NRP1, PLIN2, RASSF3, RRAS2, SERPINE1, SRXN1, TOP2A, TXN, UTY, VEGFC

Column: 41598_2017_5702_MOESM7_ESM.xls-experimentally_determined-node2
Caption: the basis of STRING database, interaction with score >0.6 were chosen for analysis (Table **S6**)  Table S6
Genes (32): AGT, C1QA, C1QC, C3, CCT6A, CDKN1A, DUSP10, EIF3E, F3, FOS, HIP1, HSD17B12, IGLL1, IQGAP2, ITGA6, KDR, KPNA2, MAP1B, ME1, MSMO1, PLAU, PPP4R2, PRDX3, PTGIS, RAMP2, RRAS2, S100A13, SMARCD2, SMARCD3, TIMP1, TXNIP, UBC

Column: 41598_2017_5702_MOESM7_ESM.xls-automated_textmining-node1
Caption: the basis of STRING database, interaction with score >0.6 were chosen for analysis (Table **S6**)  Table S6
Genes (171): ACAT1, ACE, ACSL1, ACSS2, ACTA2, ACTC1, ADAMTS4, AGT, AGTR1, AHR, ANLN, ARHGEF2, ASPN, ATF3, BPI, BTG2, C1QB, C3, CALCRL, CCL2, CCL21, CCL8, CCN2, CD163, CD209, CD36, CD82, CDKN1A, CHL1, CNN1, CNTN1, COL4A5, CR2, CSE1L, CSF1R, CTSS, CYBB, CYP1A1, CYP1B1, DCN, DDX3Y, DHCR24, DLL1, DLL4, DPYSL3, DSTN, DUOX2, EDN1, EEF1A2, EGR1, EIF3D, EIF4EBP1, ELOVL6, EMP2, EPAS1, F3, FBLN5, FGF1, FGL1, FKBP5, FLNA, FOS, FOSB, GADD45B, GAS1, GPC3, GRP, GSN, HAS2, HCK, HCLS1, HHEX, HIF3A, HK2, HLA-DOB, HMGB2, HMGCS1, HPGD, HSPA4, HSPA8, HSPH1, ICAM3, IDI1, IDO1, IL6, IRF1, ITGA8, JUNB, KIF5B, LBP, LDLR, LEP, LGALS1, LMOD1, LPIN1, LSS, LYVE1, MAP2K3, MASP1, MEOX1, MFAP2, MMP15, MMP2, MXRA5, MYH10, MYH11, MYLK, NFIL3, NOP53, NOS3, NR4A2, NR4A3, NRP1, NUPR1, OGN, PCOLCE2, PDGFD, PDXP, PEPD, PLAU, PLCB1, PLN, POSTN, PPARG, PPP1R14A, PPP1R3C, PRKAR2A, PSTPIP2, PTAFR, PTGER4, PTGS2, PTN, PTX3, RAB3B, RHOB, RND3, RRAS2, S1PR3, SCN8A, SCRN1, SEC22B, SERPINE1, SERPINE2, SFRP2, SLC29A1, SLC2A3, SLC39A14, SLC40A1, SLIT3, SPEG, SREBF1, TF, THBS2, THBS4, TMOD1, TNFRSF12A, TOP2A, TPM1, TPM2, TSC22D3, TSPAN15, TUBA1B, TUBB2A, TXN, TXNIP, UCHL1, UTY, VCAM1, VEGFC, WFS1, XPC

Column: 41598_2017_5702_MOESM7_ESM.xls-automated_textmining-node2
Caption: the basis of STRING database, interaction with score >0.6 were chosen for analysis (Table **S6**)  Table S6
Genes (164): ACAA2, ACAT2, ACE, ACSL1, ACSS2, ACTA2, ACTC1, ADAMTS1, ADAMTS4, AGT, AHR, ALDH1L2, AOX1, ATF3, ATP1A2, C1QA, C3, CACNA1H, CCL2, CCL8, CCN2, CD36, CD55, CD68, CD74, CD82, CDH2, CDKN1A, CDKN2B, CHRNA3, CLDN15, CLK1, CNN1, COL4A5, COL4A6, CPZ, CSF1R, CTSS, CYBA, CYBB, CYP1B1, DCN, DDX3Y, DHCR24, DLL4, DPYSL3, DSTN, DUSP10, EDN1, EGR1, EIF3E, EIF4A2, EIF4EBP1, EPAS1, EPHA2, F3, FABP4, FLNA, FLNC, FOS, FOSB, GAS6, GPC1, GRP, GSPT1, HCLS1, HEY2, HHEX, HIF3A, HIP1, HLA-DMB, HLA-DQA1, HP, HSPA4, HSPA8, HSPH1, ICAM3, IDI1, IFI27, IGFBP4, IL6, INSIG1, IQGAP2, IRF1, IRX3, ITGA6, ITIH4, JUNB, KDR, KIF5B, KLF9, KPNA2, LDLR, LEP, LGALS1, LPIN1, MAOB, MAP1B, MFAP2, MFAP5, MME, MMP15, MMP2, MSMO1, MT1A, MYH10, MYL9, NAA15, NAB1, NFIL3, NMB, NOS3, NR4A1, NR4A2, NR4A3, NRP1, NSA2, P4HA3, PANK3, PCDH18, PDPN, PHYH, PLAU, PLIN2, PLXNA4, PODN, PPARG, PRDX3, PRKAR2A, PTGER4, PTGS2, PTN, PTPRU, RECK, RHOB, RRM2, SERPINE1, SERPINE2, SLC11A1, SLC16A7, SMTN, SPRY1, SREBF1, SYNPO2, TAGLN, TCAP, TF, TFE3, TGFB1I1, TGFBI, THBS4, TIMP1, TMCC3, TNC, TPM1, TSPAN12, TUBA1B, TXN, TXNIP, VAMP2, VCAM1, VEGFC, ZBTB16, ZFAND5

Column: 41598_2017_5702_MOESM2_ESM.xls-Sheet1-symble_gene_ID
Caption: between W and H, which accounts for 35.6% of the differentially expressed genes (Table **S1**)  Table S1
Genes (572): A4GALT, ABCB8, ABHD6, ABTB1, ACAA2, ACAT1, ACAT2, ACE, ACKR1, ACSL1, ACSS2, ACTA2, ACTG2, ADA, ADAMTS1, ADAMTS16, ADAMTS18, ADAMTS4, ADAMTS5, ADAMTS9, ADAMTSL3, ADAMTSL4, ADGRD1, ADGRF5, AFF1, AGPAT2, AGT, AGTR1, AHR, AKR1C4, ALDH1L2, AMACR, ANG, ANGPT4, ANGPTL5, ANGPTL8, ANKS1A, ANLN, ANTXR2, AOC1, AOX1, APCDD1, ARHGAP10, ARHGAP18, ARHGEF2, ARHGEF37, ARL4D, ARRDC2, ARRDC3, ASPN, ATF3, ATP1A2, ATP2C2, AUTS2, BAZ1A, BCAR3, BMP1, BNIP3, BPI, BTG2, C12orf75, C1QA, C1QB, C1QC, C1QTNF3, C1QTNF7, C2, C2CD2, C3, C3AR1, C5AR2, CACNA1H, CALCRL, CAPN2, CAVIN2, CCDC152, CCDC80, CCL16, CCL2, CCL21, CCL24, CCL8, CCN2, CCN5, CCT6A, CD163, CD209, CD276, CD36, CD55, CD5L, CD68, CD74, CD82, CD99, CDH2, CDH26, CDKN1A, CDKN2B, CFB, CFH, CHL1, CHORDC1, CHRNA3, CIDEA, CILP, CLDN15, CLEC11A, CLEC1A, CLK1, CLSTN3, CNN1, CNOT12, CNTN1, COL12A1, COL4A5, COL4A6, COL8A1, CPZ, CR2, CREB3, CRISPLD2, CRLS1, CRTAC1, CSE1L, CSF1R, CSRP1, CTSS, CTTNBP2, CXCL14, CYBA, CYBB, CYBRD1, CYGB, CYP1A1, CYP1B1, CYRIB, DCBLD2, DCN, DDX3Y, DENND2A, DES, DHCR24, DIPK1C, DLL1, DLL4, DMRT2, DPYSL3, DSTN, DTL, DUOX2, DUSP10, DYSF, ECM1, EDN1, EEF1A2, EEPD1, EFHD1, EGR1, EIF2S3, EIF3D, EIF3E, EIF4A2, EIF4EBP1, ELN, ELOVL5, ELOVL6, EMILIN2, EML4, EMP2, ENC1, ENPP1, EPAS1, EPHA2, ETFDH, F13A1, F3, FABP4, FABP5, FADS3, FAM107A, FBLN1, FBLN5, FBP1, FBXO32, FCGR2A, FERMT2, FGF1, FGL1, FGL2, FKBP14, FKBP5, FLNA, FLNC, FMNL3, FNDC1, FOS, FOSB, FYB2, GABARAPL1, GADD45B, GALNT15, GALNT16, GAS1, GAS2L1, GAS6, GK, GLCE, GLUL, GMFG, GPC1, GPC3, GPNMB, GPR63, GPT2, GPX3, GRP, GSN, GSPT1, H1-0, H1-10, H1-2, H3-3B, HAS2, HCK, HCLS1, HEBP1, HEY2, HHEX, HHIPL1, HIF3A, HIGD1A, HIP1, HK2, HLA-DOB, HMCN1, HMCN2, HMGB2, HMGB3, HMGCS1, HMOX2, HP, HPGD, HSD17B12, HSPA4, HSPA8, HSPH1, HYCC1, ICAM3, IDH1, IDI1, IDO1, IER2, IFI6, IGFBP4, IGLL1, IL6, INSIG1, IQGAP2, IRAG1, IRF1, IRX3, ISM1, ITGA3, ITGA6, ITGA8, ITGBL1, ITIH4, JADE2, JCHAIN, JUNB, KANK1, KANK3, KAZN, KCNAB1, KCNMB1, KDR, KIF5B, KLHL31, KPNA2, LAMA2, LAMA3, LAPTM5, LBP, LDHA, LDLR, LDLRAD4, LEP, LGALS1, LHFPL2, LHFPL6, LIFR, LIMA1, LMO4, LMO7, LMOD1, LOXL4, LPCAT3, LPIN1, LRATD1, LRATD2, LRRC59, LSS, LTBP4, LVRN, LYVE1, LYZ, MAGED1, MALL, MAMDC2, MAOB, MAP1A, MAP1B, MAP2K3, MARK1, MASP1, MCCC1, MDFIC, ME1, MEOX1, MFAP2, MFAP4, MFAP5, MGP, MGST3, MID1IP1, MIDN, MKI67, MME, MMP15, MMP2, MMRN1, MPC1, MPZ, MRAS, MRC1, MSMO1, MT1A, MUSTN1, MXRA5, MYH10, MYH11, MYL9, MYLK, MYOC, MYOM1, NAA15, NAB1, NDRG4, NFIL3, NIBAN1, NMB, NNAT, NOCT, NOP53, NOS3, NPTX1, NR1D1, NR4A1, NR4A2, NR4A3, NREP, NRP1, NSA2, NUPR1, NXPE3, OGN, OLFML1, OSBPL5, OSMR, OSR1, OTULINL, P2RX1, P4HA3, PANK3, PC, PCDH18, PCDH7, PCOLCE2, PCSK5, PDGFD, PDLIM3, PDP2, PDPN, PDXP, PELI1, PEPD, PER1, PGM5, PHYH, PI16, PID1, PKIA, PLAC9, PLAU, PLBD1, PLCB1, PLD4, PLEKHM2, PLIN2, PLK2, PLN, PLTP, PLXDC2, PLXNA4, PMP2, PODN, PON2, PON3, POSTN, PPARG, PPDPF, PPFIA4, PPIP5K1, PPM1L, PPP1R14A, PPP1R3C, PPP2R1B, PPP4R2, PRDX3, PRKAR2A, PRSS2, PRSS23, PSPH, PSTPIP2, PTAFR, PTGER4, PTGIS, PTGR1, PTGS2, PTN, PTPRK, PTPRU, PTX3, QPCT, QPRT, RAB3B, RAMP2, RARRES1, RASSF3, RBM38, RBPMS2, RECK, REXO2, RGS1, RGS5, RHOB, RNASE4, RNASE6, RND3, RPL17, RRAS2, RRM2, RSPO3, RYR2, S100A13, S100A2, S100A5, S1PR3, SCARA5, SCN8A, SCRN1, SDC1, SEC22B, SELENBP1, SELP, SERPINE1, SERPINE2, SERPING1, SERPINH1, SESN1, SFRP2, SFRP4, SFXN1, SGPL1, SHANK1, SIRPA, SLC11A1, SLC16A1, SLC16A7, SLC25A34, SLC25A35, SLC29A1, SLC2A3, SLC38A2, SLC39A14, SLC40A1, SLC6A2, SLIT3, SLITRK4, SMAP2, SMARCD2, SMARCD3, SMTN, SNCG, SPARCL1, SPEG, SPOCK2, SPON1, SPRY1, SPTBN2, SREBF1, SRPX, SRXN1, ST3GAL6, STAB1, STC1, STMN1, SULF1, SUN2, SYNPO2, SYT4, TACC1, TAF7, TAGLN, TCAP, TCIM, TENM4, TF, TFE3, TGFB1I1, TGFBI, TGM5, TGS1, THBS2, THBS4, THRSP, TIMP1, TMCC3, TMED3, TMEM220, TMEM266, TMEM63B, TMOD1, TNC, TNFRSF12A, TOP2A, TOR1AIP2, TPM1, TPM2, TPX2, TSC22D3, TSLIG3A, TSPAN12, TSPAN15, TSPAN4, TUBA1B, TUBB2A, TXN, TXNIP, UBC, UCHL1, UTY, VAMP2, VAT1L, VCAM1, VEGFC, VIT, VLDLR, VNN1, VNN2, VWCE, WFS1, WWC1, XG, XPC, XPNPEP2, XYLT1, YBX3, ZBTB16, ZFAND5, ZFYVE21

Column: 41598_2017_5702_MOESM8_ESM.xls-Sheet1-Unnamed_0
Caption: RNA-seq, six differentially expressed genes were randomly selected to further examined using qRT-PCR (Table **S7**)  Table S7
Genes (5): ACAT2, EGR1, FABP4, IL6, LPIN1
